Paper: PMC9201015
Gene lists read by software from the paper's tables and supplementary files (Rummagene). Names were converted to human gene symbols, whatever the organism studied; row order is not kept.

Column: main.nxml--Biomarker
Caption: sites were detected with varying concordance (70%–99%) between NLP and manual data extraction methods (**Table 3**)  Biomarker Testing and ResultsNumber testedNLPALKBRAFEGFRKRASPD-L1ROS1
Genes (7): ALK, BRAF, CD274, EGFR, KRAS, NINL, ROS1
